Paper: PMC7668262
Source: Rummagene, which extracts columns of genes from supplementary tables. Genes are given as human symbols even where the study used another organism, and not in the table's order.

Column: supp_076745.120_Supplemental_TableS4_.xlsx-A_Antisense-Unnamed_1
Caption: Supplemental Material
Genes (153): ACTMAP, ADPGK, AK2, ALDH16A1, ALDH1B1, ALDH1L2, ARCN1, ARHGAP1, ATP6V1A, ATP6V1C1, ATPAF1, BTF3L4, CARHSP1, CBFB, CCNH, CDCP1, CHMP1B, CHRAC1, CHRNA7, CLUH, CNN2, CNP, COLGALT1, COXFA4, CPS1, CRKL, CRTAP, CUL2, CYP51A1, DBR1, DCUN1D5, DNAJC3, DSC2, DSC3, EHD2, EHMT2, EIF2AK2, ELP3, EMC4, FAM114A1, FBXO7, FDX1, FEZ1, FKBP1B, FKBP9, FNBP1, FTO, GART, GNAI3, GSPT1, HMGB3, ICAM1, ITGAX, IVNS1ABP, LCLAT1, LLGL1, LPCAT2, LPCAT3, LRPPRC, MAPK12, MATR3, MIP, MOCS3, MPP7, MRPL44, MRPL49, MRPS27, MTF1, MUC21, MYEF2, NAA50, NDRG3, NDUFA10, NDUFS3, NHLRC2, NIT2, NQO1, NUFIP2, PAK2, PCNA, PDE12, PDHA1, PDK1, PFAS, PHLDB2, PNO1, POLE3, POLR2D, PPID, PRIM2, PRKAA1, PSMA5, PSMD9, PSPH, RAB13, RAB21, RABL6, RAPH1, REEP3, RIPK1, RIT1, RMDN1, RPL32, RPL9, RPS24, RPS27L, RPS29, RRM2, RTN4IP1, SCARB2, SEC62, SEC63, SERHL2, SERPINB1, SFXN3, SHROOM3, SIKE1, SKP2, SMCHD1, SNAP23, SOCS4, SPCS3, SREK1, SRSF1, STAU2, STMN1, STOM, SULT1C2, SUMF2, TBCC, TES, TJP2, TMED10, TMED5, TMPRSS3, TMX1, TNFAIP2, TPD52, TXNL1, UAP1L1, UFM1, UGDH, UQCRQ, USP9X, UTP14A, UTP15, VAPA, VPS13C, VPS29, WDR33, XPNPEP1, ZC3HAV1, ZC3HAV1L

Column: supp_076745.120_Supplemental_TableS4_.xlsx-B_Sense-Unnamed_1
Caption: Supplemental Material
Genes (163): ABCD3, ADH5, AK1, AK4, ALDH3A2, AP3M1, ASL, ATP1A1, ATP2A2, ATP5PB, BAIAP2L1, BMS1, CCR6, CDK4, CEP68, CHDH, CLTC, COX20, CPT2, CRK, CTNNB1, DAP3, DARS1, DCAF7, DDOST, DDX39B, DDX46, DENND3, DERL1, DNAJC10, DNAJC21, DNM1L, DNM2, DPP9, DSG2, ECE1, EHD4, EHHADH, EIF3I, ERLIN2, ESYT2, FAHD1, FAM177A1, FBL, FKBP4, FUCA2, GALM, GALNT15, GAPVD1, GOLGA2, GRB2, GTF2F1, HADHA, HBS1L, HNRNPA3, HNRNPU, HSDL2, IKBIP, IL18, KDSR, KIF11, KPNA1, LAMA4, LAMP2, LARS1, LLPH, LRP10, LSG1, MCAM, MCMBP, MGST3, MRPL4, MRPS18B, MYO1C, NARF, NCAPD2, NCAPH, NCBP1, NDUFA5, NDUFAF7, NIP7, NOL6, NRP1, NT5C2, NUDC, NUP188, NUP62, OCIAD1, OGDH, OGFOD1, OLA1, PAN2, PCM1, PDCD4, PDXDC1, PHKB, PKD2, PLD3, PLIN3, POLD4, POLR1E, PPA2, PPIB, PPIE, PRKCA, PRKCI, PRPF4, PSMD5, PTPRF, PTPRJ, PYGL, RAB3GAP2, RABIF, RASSF8, RBBP7, RCCD1, RDH11, RFC2, RNASEL, RPL6, RPS23, RPS6KA3, RSU1, RTF1, SART1, SCAMP1, SCIN, SEC23IP, SF3A3, SF3B2, SH3GLB1, SHCBP1, SLC25A4, SLFN5, SOCS7, SRSF10, SRSF3, STAT3, STX12, SYK, TARS2, TBCA, THUMPD3, TLN1, TMF1, TMOD3, TNC, TOR1AIP1, TPM4, TRIOBP, TSEN34, TSN, TSNAX, UACA, UQCRB, UQCRC2, USP14, WDR36, WDR82, WDR91, XDH, YWHAB, ZBP1
